Paper: PMC12304247
Gene lists read by software from the paper's tables and supplementary files (Rummagene). Names were converted to human gene symbols, whatever the organism studied; row order is not kept.

Column: 41587_2024_2523_MOESM1_ESM.pdf-13-Anti-human_antibody_for
Genes (7): CD14, DPP4, EPCAM, PDGFRB, PECAM1, PTPRC, THY1

Column: 41587_2024_2523_MOESM1_ESM.pdf-15-Primary_antibody_for
Genes (8): ACTA2, CD68, CXCL8, FAH, HNF4A, PDGFRA, PECAM1, TACSTD2

Column: 41587_2024_2523_MOESM1_ESM.pdf-19-qPCR_primers
Genes (20): ALB, ASGR1, CD14, CD163, CD68, CFTR, CLEC4G, DPP4, EPCAM, FAH, GAPDH, KRT19, MARCO, NGFR, OTC, PDGFRB, PECAM1, RGS5, SERPINA1, VWF

Column: 41587_2024_2523_MOESM3_ESM.xlsx-AAV8-NL_3
Genes (112): ACSM2B, ADH1C, AHR, AIMP2, ALDH1A1, ANKIB1, AP1AR, AP2B1, APOC1, ARF1, ASB13, BCAR1, CAPN1, CARS2, CASP8AP2, CCDC69, CCT4, CDK5RAP3, CEP20, CLCN5, COA5, COX5B, CPSF4, CSH2, CSNK2B, CYP2U1, DCTN2, DHRSX, DNAJC7, EIF2D, ETV3, EWSR1, FAH, FAM114A2, FCHSD2, GATA4, GCDH, GIGYF2, GLTP, GNAI1, H2AC6, HSD3B7, JAZF1, KNG1, KRT10, LCORL, LDHD, LIMD1, LIPC, LRRC40, LTV1, MAPRE2, METTL2B, MRPL33, MRPL36, MRPL37, MRPL41, MTX2, MZT2B, NAT2, NIPBL, NOC2L, NT5DC1, NTPCR, OTUD4, PARK7, PDS5A, PHAF1, PIP4P1, PLEKHA1, PLEKHM2, PPIF, PTP4A3, QSER1, RBM25, RBM6, RET, RETREG3, REXO4, ROMO1, RPL38, RPS29, S100P, SEC11C, SEC23B, SERGEF, SERPINA3, SHF, SLC22A9, SNRNP70, SUMF2, TGFBR3, TIMCC, TMEM38B, TMEM92, TRAPPC4, TRMT112, UBE2Q2, UBQLN4, UGT2B7, UMAD1, UQCC2, UQCRH, UROD, USP9Y, UTP3, WEE1, XRN1, ZDHHC18, ZMYM1, ZNF652, ZNF700

Column: 41587_2024_2523_MOESM3_ESM.xlsx-AAV8-NL_4
Genes (804): AAMP, ABCB1, ABCG2, ABCG8, ABRAXAS2, ACO2, ACOT13, ACTR2, ADM, ADNP, AFG2A, AGFG2, AGL, AGPAT2, AIMP2, AJUBA, AKAP11, AKAP17A, AKAP8L, AKIRIN1, AKR7A3, ALCAM, ALDH1L1, ALG13, AMFR, ANAPC11, ANG, ANKIB1, AP1B1, AP2B1, APC, APEH, APOM, ARAP2, ARF6, ARG1, ARHGEF7, ARID1A, ARL5B, ARL8B, ARPC5, ARPP19, ARSB, ASCC1, ASCC3, ASPG, ASPSCR1, ATE1, ATF7IP2, ATL2, ATOX1, ATP5MC1, ATP6V0D1, ATP6V0E1, ATP6V1A, ATXN10, ATXN1L, ATXN7, AZIN1, B4GALT4, BAIAP2L1, BBOX1, BCAP31, BET1L, BEX3, BLOC1S5, BLTP3B, BMERB1, BNIP2, BNIP3L, BPNT2, BPTF, BRD9, BRF2, BRMS1L, BSDC1, BST2, C10orf88, C17orf58, C17orf75, C1D, C5orf24, C6orf120, CACFD1, CALM1, CAP1, CAPN2, CARNMT1, CASP6, CCDC25, CCDC69, CCNDBP1, CCNY, CDA, CDC123, CDC34, CDH1, CDK12, CDK6, CDK9, CEBPB, CEBPZOS, CECR2, CEP295, CERT1, CFB, CGGBP1, CHTOP, CIAO2B, CISD2, CISH, CKAP5, CLASP1, CLDN23, CLNS1A, CLPTM1, CLPTM1L, CMBL, CMTM8, CNIH4, CNP, CNPY2, COG4, COG6, COPE, COPS5, COPS8, COQ5, COQ6, COX7C, COXFA4, CPEB2, CPEB4, CPNE1, CPNE3, CRK, CRKL, CSH2, CSNK1D, CTBS, CTCF, CTDSP1, CTNNA1, CTNNAL1, CTR9, CTSA, CYP2B6, CYP2C8, DAAM1, DAO, DAP, DAZAP2, DCAF12, DCAF5, DCTPP1, DDB1, DDX18, DDX21, DDX42, DELE1, DENND1B, DERL1, DHCR7, DHRSX, DHX30, DIMT1, DIP2C, DIPK1A, DKC1, DMGDH, DMXL2, DNAJA1, DNAJB2, DNAJC11, DNAJC22, DNAJC8, DNMT1, DPM1, DPYSL2, DTD2, DYNLL2, EAPP, ECI1, EEF1B2, EFNA1, EFNB2, EGFR, EIF2B1, EIF3F, EIF3L, EIF4G1, ELMOD2, ELMOD3, ELOC, EMC10, EMC7, EMG1, ENAH, ENPEP, ENTPD4, ESD, ESR1, EVL, EXOC5, EXOSC10, F10, FAM162A, FAM168B, FAT1, FBL, FBXO3, FBXO45, FCHSD2, FGGY, FHIP2A, FKBP1A, FKBP7, FLYWCH1, FNDC4, FNIP1, FOS, FOXO1, FOXRED1, FTL, FTSJ3, FZD5, G3BP1, GABARAPL2, GADD45A, GALNT11, GAPDH, GAPVD1, GAS2, GATAD2A, GBP7, GCC2, GDA, GGA1, GLYATL1, GMFB, GNPTG, GOLGA3, GOPC, GOSR1, GOT1, GPALPP1, GPANK1, GPBP1L1, GPI, GPR180, GPX3, GPX4, GRB14, GRK5, GSR, GSTO1, GYG1, H1-2, HAGH, HAPSTR1, HCFC2, HDAC1, HDAC6, HDDC3, HDGF, HEXA, HINT3, HIP1R, HLA-A, HLA-F, HLCS, HMBS, HNF4A, HNRNPH2, HNRNPUL2, HRG, HSD11B1, HSPA4, HSPA4L, HUWE1, HYAL1, IARS2, ID2, ID3, IER3, IFFO2, IFIH1, IFT27, IL11RA, ILDR2, IMMP2L, INPP1, INPP5A, INPP5K, IRF7, IRGQ, ISCA1, ITGA6, ITGB5, ITM2C, JAGN1, KANK1, KANK2, KANSL1, KANSL1L, KCTD20, KDELR1, KDM1B, KDM4A, KDM5B, KGD4, KHDRBS1, KHNYN, KIF16B, KIF1B, KIF21A, KIFAP3, KLHDC7A, KPNA2, KRCC1, KRT18, KYAT3, LACTB, LAMP1, LARP1, LARS2, LDB1, LGALS8, LIMA1, LIX1L, LMBR1, LNX2, LONP2, LRCH3, LRPPRC, LRRC20, LRRFIP1, LSM6, LTBR, MAF, MAFF, MAGI3, MAGIX, MAN1B1, MAN2B2, MAP2K1, MAPK1, MAZ, MCC, MCM7, MCMBP, MCPH1, MCTS1, MDM2, MEF2A, MFAP1, MFAP3L, MGAT2, MIMS2, MKLN1, MLX, MMP24OS, MOCS3, MON1B, MORF4L1, MPHOSPH8, MPHOSPH9, MRFAP1, MRPL11, MRPL12, MRPL15, MRPL20, MRPL32, MRPL39, MRPL42, MRPL44, MRPL49, MRPS33, MT1A, MTMR10, MTO1, MYL12A, MYO5B, N4BP1, NAA30, NASP, NDUFA12, NDUFA6, NDUFAF1, NDUFAF4, NDUFAF6, NDUFB11, NDUFB3, NDUFB7, NDUFB8, NDUFB9, NDUFS2, NFE2L2, NHERF2, NIBAN2, NIF3L1, NIP7, NME2, NMNAT1, NMT2, NOC3L, NOLC1, NOP56, NPEPPS, NR2F2, NR4A2, NRAS, NRBF2, NRDE2, NSD1, NT5C3B, NTN4, NUDT15, NUDT3, NUDT5, NUGGC, NUPR1, NUS1, NUTF2, NXF1, OAS1, OAZ2, OCIAD2, ODR4, OGG1, ORMDL2, OSBPL2, OSBPL9, OSMR, OST4, OSTF1, OXA1L, OXSR1, P4HB, P4HTM, PAF1, PAFAH1B1, PAICS, PAIP2, PALS1, PANK4, PAPOLA, PAPSS2, PARVA, PATL1, PCYT1A, PDHB, PDIA5, PDK4, PDLIM1, PDP2, PDSS2, PER2, PEX3, PGM2, PHAF1, PHC3, PHLDB2, PI4K2B, PIAS2, PIGC, PIGR, PIGV, PIGX, PIK3CB, PINK1, PITPNM2, PJA2, PKN2, PKP4, PLG, PLOD2, PLS3, PLXNB1, PMM2, PMPCB, PNP, POLD4, POLDIP2, POLE3, POLG, POLR2M, POLR3B, POLRMT, PPARG, PPFIBP1, PPID, PPM1A, PPP1R12A, PPP1R15A, PPP2CA, PPP2R2D, PPP4R2, PPP6C, PRADC1, PRDX2, PREB, PRKAR1A, PROX1, PRP4K, PRPSAP2, PRR14, PSAP, PSMB2, PSMB5, PSMB7, PSMC5, PSMD4, PSMD7, PSMF1, PSMG1, PTGR1, PTPN21, PTPRK, QKI, QSER1, RAB18, RAB21, RAB33B, RAB35, RAB4A, RABEPK, RABGGTB, RAC1, RAD18, RAN, RAP1GAP, RBBP5, RBM10, RBM25, RBM42, RBM47, RBM5, RBPMS, RCN1, REEP6, REST, REXO2, RHBDD1, RHOBTB3, RICTOR, RMDN3, RND1, RNF114, RNF139, RNF170, RNF220, RNF5, RNPEPL1, RORC, RPA1, RPA3, RPL10A, RPL14, RPL26, RPL32, RPLP1, RPRD1B, RPS15A, RPS6KA3, RPS6KB2, RRP7A, RTCA, RTF2, RWDD1, RYK, S100A16, SAE1, SAMD4B, SAMHD1, SAR1A, SART1, SASH1, SBDS, SCAND1, SCAP, SCARB1, SDC1, SDF2, SDHAF1, SDS, SEC61B, SECISBP2, SELENOK, SENP2, SEPTIN2, SERTAD3, SF3A3, SFXN1, SGK2, SH3KBP1, SHISA5, SIM1, SLC15A4, SLC19A3, SLC25A6, SLC2A13, SLC35B1, SLC35C1, SLC35E1, SLC37A1, SLC38A10, SLC38A3, SLC38A9, SLC41A2, SMAD3, SMAP2, SMARCAL1, SMARCC1, SMC4, SMCO4, SMDT1, SMIM12, SNAP29, SND1, SNRPD1, SNW1, SNX1, SNX14, SNX9, SOS2, SOX9, SPATS2L, SPCS2, SPG7, SPIRE1, SPP2, SPR, SPTAN1, SPTSSA, SRD5A3, SRP14, SRSF3, SSBP1, SSBP3, SSRP1, STAG2, STEAP1, STIP1, STK4, STN1, STX18, SUCLG2, SULT1A1, SUMO3, SUZ12, SYNRG, TACC1, TADA1, TAF2, TAF3, TAF9, TARS1, TBC1D1, TBCEL, TCEA1, TCF25, TCF7, TDP2, TDRD7, TEAD3, TEFM, TENM1, TEX2, TFB2M, TFDP1, TGDS, TGFBI, TGM2, THAP11, TIMM17A, TIMM8B, TKT, TLE5, TM4SF4, TM9SF2, TMCC1, TMED4, TMEM123, TMEM140, TMEM14A, TMEM205, TMEM220, TMEM248, TMEM25, TMEM43, TMEM53, TMEM62, TMEM63B, TNFRSF10A, TNFRSF12A, TNFRSF1A, TNPO1, TNPO3, TNS1, TOB2, TOE1, TOMM22, TOMM70, TOP3B, TOR1AIP1, TOR1AIP2, TP53BP2, TPP2, TRANK1, TRAP1, TRIAP1, TRIM23, TRIM33, TRMO, TRRAP, TSC22D1, TSC22D2, TSKU, TSPAN9, TTC1, TTC17, TTC38, TTC7A, TTPAL, TTR, TULP3, TXLNA, UAP1, UBA6, UBAC2, UBE2F, UBE2L6, UBE2Q1, UBE3A, UBE3B, UBE3C, UBFD1, UBL3, UBL4A, UBL5, UBXN2B, UFL1, UGGT1, UQCRB, UQCRC2, USP10, USP14, USP16, USP22, USP24, USP33, UTP14A, UTP25, UTP6, UXT, VAC14, VAMP8, VARS1, VASP, VAV2, VCPIP1, VIRMA, VKORC1L1, VPS35, VPS36, VPS50, VPS52, VSIG10, VTI1B, VTN, WDR45, WDR53, WDR59, WLS, XDH, YBX1, YPEL2, YTHDC1, YWHAG, YY1AP1, ZBTB2, ZC3H13, ZC3H15, ZCCHC7, ZDHHC2, ZFAND6, ZFP36, ZFP36L1, ZFX, ZFYVE9, ZNF143, ZNF174, ZNF207, ZNF32, ZNF37A, ZNF451, ZNF561, ZNF609, ZNF639, ZNF654, ZNRF3, ZPR1, ZSWIM7

Column: 41587_2024_2523_MOESM3_ESM.xlsx-AAV8-SL_3
Genes (23): ACP1, ADM, ASAH1, DTWD1, EGLN3, GAS2L3, GDF15, HMGB1, HMMR, HSD17B11, ILK, MKI67, NCAPG, NFKBIZ, PBK, PLCXD2, SNRPA1, SPA17, SPDL1, TOP2A, TPX2, TRIP10, XTBD1

Column: 41587_2024_2523_MOESM3_ESM.xlsx-AAV8-SL_4
Genes (18): ABLIM1, ARHGAP12, CD276, CSH2, DBT, EIF5B, KCTD20, LACC1, LAP3, LEPROT, LYN, MAST4, MERTK, MGST3, PAFAH1B1, TIMM13, TRAPPC2L, USF3

Column: 41587_2024_2523_MOESM3_ESM.xlsx-AAV8-avg_log2FC
Genes (13): ADM, AIMP2, ANKIB1, AP2B1, CCDC69, CSH2, DHRSX, FCHSD2, KCTD20, PAFAH1B1, PHAF1, QSER1, RBM25

Column: 41587_2024_2523_MOESM3_ESM.xlsx-AAV5-NL_3
Genes (48): ABCC3, ACYP1, AKR1C8, ARL6IP4, ATP5PB, BACC1, BTF3L4, CCDC77, CCL14, COPS8, DLG2, EXOC2, F8, FKBPL, GPCPD1, GRK3, GRK4, GTF2H2C, HMGN5, LARP6, MAP3K6, MBLAC1, METTL2B, MEX3A, NOP14, PABPC1L, PNMA6A, POM121, PSMC1, RALGDS, RELL1, REP15, RPS29, SCLY, SERPINB8, SLC6A9, SLC7A5, SSBP1, TLR6, TMEM38A, TRABD2B, TRPV1, TTC33, TTLL11, URM1, ZMPSTE24, ZNF491, ZNF600

Column: 41587_2024_2523_MOESM3_ESM.xlsx-AAV5-NL_4
Genes (38): AKR1B15, ARHGEF28, ART4, ATF2, CABLES2, CASP9, CCNB3, CELSR2, CHMP2A, HSD11B2, LAMB3, LSM12, MFHAS1, NEU3, OSGEPL1, PACS1, PKM, PML, PRIM2, PRR13, PTPDC1, RNASE1, RTN1, SARM1, SHLD3, SLC52A2, SNN, TATDN2, TFAP4, THEM6, TMEM117, TRAPPC2B, VNN1, ZBTB49, ZNF628, ZNF81, ZNF837, ZSWIM3

Column: 41587_2024_2523_MOESM3_ESM.xlsx-AAV5-SL_3
Genes (58): AADAC, ABCB4, ALDH7A1, ANKRD13C, ANP32E, BCAM, CADM4, CAPZA2, CCNE2, CMC1, CNGA1, FABP1, FADS1, FADS2, FGL1, FIS1, FOLH1, FTCD, GON4L, GPRC5B, GPX3, HPF1, HYCC2, LECT2, LPCAT1, LPCAT2, MAP3K8, MBL2, METTL17, MRPS25, MYO1B, NAGK, NKAIN3, PIGR, POLE2, PROSER2, RAB37, RANBP10, RBKS, RFX5, RHBDD1, SAA1, SAA2, SCAF8, SCD, SHH, SLAIN1, SLC1A1, SLC37A3, SLCO1B3, SPART, SULT2A1, TMEM222, TOR1AIP1, TTC9, VPS39, WASHC5, ZNF101

Column: 41587_2024_2523_MOESM3_ESM.xlsx-AAV5-SL_4
Genes (84): ABCF3, ABCG2, ACKR3, AKAP12, ARSG, ASAP2, ASCC1, ATP8B4, BAHD1, BPNT1, C1orf174, C3AR1, CCDC146, CCNA2, CD52, CHD8, CSH2, CYP1A2, DBNDD1, DHX38, DUSP23, DUSP9, EBF4, FIG4, GIN1, GNPDA2, GOLT1A, H4C3, HDAC11, HIKESHI, HLA-DPB1, HSPB8, IFI27, IFI6, ITGB2, KLB, LBX2, MDK, MED29, MSR1, NAB2, NDUFV1, NNT, PCK1, PDE6D, PDP1, PGM2, PLEKHH3, PMS2, POLD1, PRAG1, PRKCZ, QDPR, RAD51D, RGL3, RGN, RUSC1, SAA4, SAMD9, SAMHD1, SAT2, SHBG, SLCO1B3, SMARCA1, SMIM19, SNAPC1, SRSF12, STK16, STOX2, SULT2A1, SYVN1, TDO2, TEAD3, TOR3A, TPX2, TTC5, UBE2L6, ZKSCAN4, ZNF266, ZNF304, ZNF383, ZNF618, ZNF76, ZSCAN2

Column: 41587_2024_2523_MOESM3_ESM.xlsx-LK03-NL_3
Genes (22): ADH4, AHNAK, AVPR1A, CD4, CSH2, CYP2E1, DCXR, DNAJC21, FAM107B, FN1, GDF15, GPHN, IGF1, MDM2, PDK4, PLA2G2A, PLOD2, RDH16, SLC16A10, SLC1A2, UGT2B7, VNN1

Column: 41587_2024_2523_MOESM3_ESM.xlsx-LK03-NL_4
Genes (238): ABHD6, ACADS, ACO2, ACSS3, AFMID, AIFM2, AIMP2, AK4, AKR7A3, ALDH1L1, ANXA11, APOA5, ARHGAP12, ARPC2, ARSB, ARV1, ATE1, ATP5MF, ATP6V0B, ATXN2, B3GNT2, BCO2, C2, C2CD5, CAMK2G, CAPN1, CD81, CDC37, CDC5L, CEACAM1, CFL1, CIB1, CLU, CMTM8, CNOT6L, COA4, COA7, COX7C, COX8A, CPN2, CPS1, CRAT, CSH2, CSNK1G3, CSNK2B, CST3, CYP1A2, CYP2B6, CYP2E1, DAG1, DBI, DDI2, DDX23, DLG1, DOCK4, EEF1E1, EFHD1, EGR1, EIF3G, EIF4G1, EIF4H, EMC1, EMC10, EPHX1, EPN2, ERLEC1, ERLIN2, FAS, FNDC4, FOSB, FTL, G3BP2, GET3, GFM2, GNS, GOLGA3, GPX3, GSTO1, GYG1, H2AC6, HACL2, HAX1, HEBP1, HINT3, HPD, HPS1, HSD17B13, HTRA1, HUWE1, HYAL1, IFITM3, IFT20, INHBE, IRS1, ISCU, ITFG1, KANK2, KIF5B, KLHDC2, KRCC1, LEMD2, LPCAT3, LRCH1, LRPPRC, LSS, MDC1, MEGF9, METAP2, METTL26, MGAT1, MOV10, MRPL12, MRPL20, MRPL49, MRPS34, MRPS6, MRPS7, MRRF, MSANTD4, MT1H, MT1M, MT2A, MTG2, NACA, NAGK, NANP, NCKAP1, NDUFS3, NDUFS7, NME4, NQO2, NSD1, NUDT6, OGA, OGDHL, PAFAH1B2, PAIP2B, PDCD6IP, PDK4, PELP1, PER2, PGPEP1, PHAX, PHLDB2, PIAS2, PID1, PIGR, POLR2E, POMP, PPP1CC, PPP1R11, PPP1R3C, PPP4R2, PROC, PRR13, PSMF1, PTPN12, PTPRF, PUM1, PUS3, QSER1, RAB12, RAPH1, RBM22, RBMXL1, RBP5, RDH11, RHBDD2, RMDN1, RNF11, RNF167, RNF7, RNPEP, RPL10A, RPL18, RPL36AL, RPS19, RPS29, RPS6KB2, RPS7, SACK1G, SAMM50, SEC61A1, SEH1L, SELE, SERPING1, SF1, SHLD2, SLBP, SLC22A5, SLC25A20, SLC38A3, SLC43A1, SLC50A1, SLC66A2, SLCO1B3, SMUG1, SND1, SNRNP48, SPCS1, SPIN1, SPR, SRSF1, STARD5, STEAP1, STOM, SURF4, SYVN1, SZRD1, TFR2, TIMELESS, TIMM23, TLE5, TMEM223, TMEM248, TMEM250, TNIP1, TOPBP1, TPMT, TPST1, TRIM22, TRIM24, TSN, TSNAX, TTC14, TTC7A, TYW1, UBA2, UGT1A1, UQCR10, UQCRC1, USF2, UTP14A, VGLL4, VTN, XRCC6, YWHAB, ZNF22

Column: 41587_2024_2523_MOESM3_ESM.xlsx-LK03-SL_4
Genes (92): AKR1C2, AKR1C3, APOC1, ARL4D, ARPC2, ATL3, BLVRB, CACYBP, CCL20, CCNG1, CD302, CDKN1A, CEBPB, CLPX, COX5B, CSH2, CYC1, CYP2A6, DDRGK1, DNAJC7, DVL1, ELOVL6, ELP3, ENSA, ENY2, FLVCR2, FRA10AC1, GCLM, GDF15, GPHN, GSN, HKDC1, HMGCS1, HSPA6, HSPE1, HSPH1, JMJD6, MDM2, MID1IP1, MZT2B, NAA50, NDUFA1, NDUFA5, NDUFS5, NOL10, NOP10, NR1H4, NUDT6, NUDT9, PNKD, PNRC1, PPA1, PPFIBP1, RBM27, RHOT2, RIC8B, RPF2, RPL27A, RPL34, RPL37, RPS23, RPS29, RPS8, RPS9, RSL24D1, RUFY3, SAP30L, SCML1, SDHA, SEC61B, SELENOH, SF3A3, SMNDC1, STX18, SUCLG2, TAF1D, TAP1, TEX10, THUMPD3, TNFRSF12A, TOMM70, TRMT11, TSPO, TXNDC9, TXNRD1, UBA52, UBE2B, UCHL3, UFL1, UGT2B7, YWHAZ, ZFAND2A

Column: 41587_2024_2523_MOESM3_ESM.xlsx-LK03-avg_log2FC
Genes (10): ARPC2, CSH2, CYP2E1, GDF15, GPHN, MDM2, NUDT6, PDK4, RPS29, UGT2B7

Column: 41587_2024_2523_MOESM3_ESM.xlsx-AAV6-NL_4
Genes (105): AAMP, ABHD17B, ACY3, AGFG2, AKAP13, ATAD3A, ATP5PD, AUH, BAIAP2L1, BANP, BHMT, BLCAP, CCDC126, CCNK, CD99L2, CDC23, CDC42EP1, CHMP1A, COMTD1, CRLF3, CST3, CUEDC2, CYB5R1, CYP20A1, DHX57, DPH2, DYNLRB1, ELOC, EMC8, EPB41L4B, ERBB2, EXTL2, FAM120B, FAS, FBXL15, FUBP3, GATA4, GCKR, GNPDA1, GREM2, GTF3A, HDAC2, HINT2, HSD3B7, HSPA14, IDI1, IFI44, ISCA1, KIN, LMNA, LRRC20, LRRC58, MARK4, MED24, MINK1, MMP15, MRPL12, MRPL2, MTHFD2L, NADK, NCLN, NDUFA3, NOC2L, NOL7, NUBPL, NXF1, P4HTM, PCID2, PELO, PGLS, PIGG, PIGS, PITHD1, POGLUT3, PTER, PYM1, QARS1, REPIN1, RNF217, RSBN1, SDR39U1, SERGEF, SFXN5, SGK1, SH2B3, SH3BGRL2, SLC1A1, SLC25A38, SNAP23, SPTAN1, SSBP3, TARBP1, TCAF1, TIMM10, TMEM150C, TRIM65, TUBGCP6, UBL7, UTP14A, WDR7, WDR70, WDR75, YKT6, ZDHHC21, ZFYVE9

Column: 41587_2024_2523_MOESM3_ESM.xlsx-NP59-SL_4
Genes (125): ABHD18, ACP1, ADAM9, ADGRL2, ANAPC16, ANKRD9, APOA4, AQP3, ARPC3, ATP11B, ATP6V0B, BIRC2, BLOC1S6, C15orf40, CAAP1, CADM1, CAND1, CD14, CDC42EP4, CEPT1, CHCHD2, CHCHD4, CIAO1, CMBL, COIL, COQ10B, COQ6, COX7B, CSH2, CYP2E1, CYRIB, DCAF7, DDX20, DEF8, DENND2D, DUSP11, EIF4A3, EIF4E2, EPHX1, ERGIC2, EXOSC10, FMO5, FUCA2, GALE, GLRX2, GPN2, GPS1, GTF2F1, HNF4G, HSDL2, HSPE1, IFT25, IMP3, IVNS1ABP, JADE1, KRT8, LDHD, LNPK, LSM1, LYRM1, MAEA, MAPKAP1, MATCAP2, MEPCE, MRPL24, MRPL28, MRPL40, MRPL41, MT2A, MTG1, MTG2, MTX2, MZT2A, NDFIP1, NUDT5, OARD1, OAZ2, OTUB1, PBX3, PCNX1, PCYT1A, PNKD, POLR1A, POLR3B, PPP1CA, PPP3CA, PUS1, RAB1A, RAB5IF, RABGGTB, RAP1A, RNF111, RNF115, RPL26, RPS15A, S100A16, SAA2, SCAP, SEC11C, SELENOK, SELENOT, SERINC1, SERPINA10, SLC4A1AP, SLCO1B3, SMOC1, SNF8, SNX10, SNX6, SPRYD3, TEX10, TFDP2, THAP4, TMEM18, TOLLIP, TPM1, TXNDC17, UNC5CL, UPB1, USP6NL, VSIG10, YLPM1, YWHAE, ZNF148, ZNF652

Column: 41587_2024_2523_MOESM3_ESM.xlsx-Similarity-Gene
Genes (134): AAMP, ABCG2, ACO2, ACP1, AGFG2, AIMP2, AKR7A3, ALDH1L1, APOC1, ARHGAP12, ARSB, ASCC1, ATE1, ATP6V0B, BAIAP2L1, CAPN1, CEBPB, CMBL, CMTM8, COPS8, COQ6, COX5B, COX7C, CSH2, CSNK2B, CST3, CYP1A2, CYP2B6, CYP2E1, DNAJC7, EIF4G1, ELOC, EMC10, EPHX1, EXOSC10, FAS, FNDC4, FTL, GATA4, GDF15, GOLGA3, GPX3, GSTO1, GYG1, H2AC6, HINT3, HSD3B7, HSPE1, HUWE1, HYAL1, ISCA1, KANK2, KRCC1, LDHD, LRPPRC, LRRC20, MDM2, METTL2B, MRPL12, MRPL20, MRPL41, MRPL49, MT2A, MTG2, MTX2, MZT2B, NAGK, NOC2L, NSD1, NUDT5, NXF1, OAZ2, P4HTM, PCYT1A, PDK4, PER2, PGM2, PHLDB2, PIAS2, PIGR, PLOD2, PNKD, POLR3B, PPFIBP1, PPP4R2, PRR13, PSMF1, QSER1, RABGGTB, RHBDD1, RPL10A, RPL26, RPS15A, RPS29, RPS6KB2, S100A16, SAA2, SAMHD1, SCAP, SEC11C, SEC61B, SELENOK, SERGEF, SF3A3, SLC1A1, SLC38A3, SLCO1B3, SND1, SPR, SPTAN1, SSBP1, SSBP3, STEAP1, STX18, SUCLG2, SYVN1, TEAD3, TEX10, TLE5, TMEM248, TNFRSF12A, TOMM70, TOR1AIP1, TPX2, TTC7A, UBE2L6, UFL1, UGT2B7, UTP14A, VNN1, VSIG10, VTN, ZFYVE9, ZNF652

Column: 41587_2024_2523_MOESM3_ESM.xlsx-Similarity-At_least_3_capsids
Genes (7): APOC1, CSH2, GPX3, MRPL12, PIGR, RPS29, SLCO1B3
